Paper: PMC11863457
Source: Rummagene, which extracts columns of genes from supplementary tables. Genes are given as human symbols even where the study used another organism, and not in the table's order.

Column: 12916_2025_3959_MOESM1_ESM.docx-0-AKT1
Genes (170): ABL1, ABRAXAS1, ACVR1B, AKT2, AKT3, ALK, AMER1, APC, AR, ARAF, ARID1A, ARID1B, ARID2, ASXL1, ATM, ATR, ATRX, AURKA, AURKB, AXIN1, AXIN2, AXL, B2M, BAP1, BARD1, BCL2, BCL2L1, BCOR, BLM, BMPR1A, BRAF, BRCA1, BRCA2, BRD4, BRIP1, BTK, CARD11, CASP8, CBFB, CBL, CCND1, CCND2, CCND3, CCNE1, CD274, CDC73, CDH1, CDK12, CDK4, CDK6, CDK8, CDKN1A, CDKN1B, CDKN2A, CDKN2B, CDKN2C, CEBPA, CHEK1, CHEK2, CIC, CREBBP, CRKL, CSF1R, CTCF, CTNNA1, CTNNB1, CUL3, CYLD, DAXX, DDR1, DDR2, DICER1, DNMT3A, DOT1L, EGFR, EIF1AX, EMSY, EP300, EPAS1, EPCAM, EPHA2, EPHA3, EPHA5, EPHB1, EPHB6, ERBB2, ERBB3, ERBB4, ERCC1, ERCC3, ERCC4, ERCC5, ERG, ERRFI1, ESR1, EXT1, EXT2, EZH2, FANCA, FANCC, FANCD2, FANCE, FANCF, FANCG, FANCL, FANCM, FAS, FAT1, FAT2, FBXW7, FGF19, FGF3, FGF4, FGFR1, FGFR2, FGFR3, FGFR4, FH, FLCN, FLT1, FLT3, FLT4, FOXA1, FOXL2, FOXP1, FUBP1, GALNT12, GATA3, GNA11, GNAQ, GNAS, GRIN2A, GRM3, HDAC1, HGF, HNF1A, HOXB13, HRAS, IDH1, IDH2, IFNG, IFNGR1, IGF1R, IKBKE, IKZF1, IL7R, INPP4B, IRF2, IRS2, JAK1, JAK2, JAK3, JUN, KIT, KRAS, LAMA2, MAP2K1, MET, MTOR, NRAS, NTRK1, NTRK3, PDGFRA, PIK3CA, PIK3CB, PTEN, RAF1, RET, ROS1, TP53

Column: 12916_2025_3959_MOESM1_ESM.docx-0-RAD51D
Genes (169): ABCA13, ABCB1, ABCC1, ABCC11, ABCC2, ABCG2, ABL2, ACACA, ACIN1, ACTB, ACTG1, ACTG2, ACVR2A, ACVRL1, ADAM29, ADAMTS5, ADCY1, AFF1, AFF2, AFF3, AHNAK, AKAP9, ALB, AMOT, ANGPT1, ANK3, ANKRD11, ANKRD30A, ANKRD30B, APEX1, APOBEC3B, ARAP3, ARFGEF1, ARFGEF2, ARHGAP29, ARHGAP35, ARID4B, ARID5B, ARNT, ASCL4, ASH1L, ASMTL, ASPM, ASTN1, ASXL2, ATIC, ATP11B, ATP12A, ATP1A1, ATP2B3, BAZ2B, BBC3, BBS9, BCAS1, BCL10, BCL11A, BCL11B, BCL2A1, BCL2L11, BCL3, BCL6, BCL9, BCORL1, BCR, BIRC3, BMPR2, BNC2, BPTF, BRSK1, BRWD1, BTLA, BUB1, C1QA, C1S, C3orf70, C8orf34, CACNA1E, CADM2, CALR, CAMTA1, CASP1, CASQ2, CBLB, CBR1, CBR3, CCNA1, CCNB3, CCT3, CCT5, CCT6B, CD22, CD33, CD5L, CD74, CDA, CDH11, CDH18, CDK13, CHD1, CHD1L, CHD4, KNSTRN, L3MBTL1, LRTM3, LSMEM1, NUTM1, RAD52, RAD54L, RARA, RB1, RBM10, RECQL, RECQL4, RHOA, RICTOR, RINT1, RNF43, RPTOR, RUNX1, SDHA, SDHAF2, SDHB, SDHC, SDHD, SERPINB3, SERPINB4, SETD2, SF3B1, SHH, SI, SLX4, SMAD2, SMAD3, SMAD4, SMARCA4, SMARCB1, SMO, SOCS1, SOX2, SOX9, SPOP, SRC, STAG2, STAT3, STK11, SUCLG1, SUFU, SYK, TBX3, TCF7L2, TET2, TGFBR2, TMEM127, TMPRSS2, TNFAIP3, TNFRSF14, TOP1, TOP2A, TSC1, TSC2, TSHR, U2AF1, VEGFA, VHL, WRN, WT1, XPO1, XRCC2, ZMAT3

Column: 12916_2025_3959_MOESM1_ESM.docx-0-EIF4A2
Genes (168): ADGRA2, BRINP3, CILK1, COL26A1, EIF4G3, ELF1, ELF3, ELMO1, ELN, EME2, EML4, EPC1, EPHA1, EPHA4, EPHA7, EPHB2, EPHB4, EPOR, EPPK1, EPS15, ERBIN, ERCC2, ESR2, ETS1, ETV1, ETV5, ETV6, EWSR1, EZR, F8, FAM131B, FAM135B, FAP, FASLG, FAT3, FAT4, FCGR1A, FCGR2A, FCGR2B, FCGR3A, FCRL4, FGF10, FGF12, FGF14, FGF23, FGF6, FLG, FLI1, FLNC, FMN2, FN1, FNDC4, FOXA2, FOXO1, FOXO3, FOXQ1, FRMPD4, FUS, FXR1, FYN, FZD1, G3BP1, G3BP2, GAB2, GABRA6, GATA1, GATA2, GFRAL, GIGYF1, GKN2, GLB1L3, GLI1, GLI2, GLI3, GMPS, GNA13, GNG2, GPC3, GPS2, GPX1, GRB7, GSK3B, GSTM5, GSTP1, GUSB, H1-2, H1-3, H1-4, H2AC11, H2AC16, H2AC17, H2AC6, H2BC11, H2BC12, H2BC17, H2BC5, H3-3A, H3-3B, H3-4, H3-5, H3C10, H3C11, H3C2, H3C3, H3C4, H3C7, H3C8, H4C9, HCLS1, HCN1, HDAC4, HDAC9, HECW1, HEY1, HLA-A, HLA-B, HLA-C, HLF, HMCN1, HNF1B, HNRNPDL, HOXA11, HOXA13, HOXA3, HOXA9, HOXC13, HOXD11, HOXD13, HSD3B1, HSP90AA1, HSP90AB1, HSPA8, HSPD1, HSPH1, ICOSLG, ID3, IFITM3, IGF1, IGF2, IGF2R, IGLL5, IKZF2, IKZF3, IL10, IL1RAPL1, IL21R, IL6, IL6ST, IMPG1, ING1, INHBA, INPP4A, INPPL1, INSR, IRF4, IRF6, IRS1, ITGB3, ITK, ITSN1, JARID2, SYNCRIP, TENT5C, ZC3H11A, ZNF521, ZNF638, ZNF750, ZNF804B

Column: 12916_2025_3959_MOESM1_ESM.docx-0-NOD1
Genes (170): BRD2, BRD3, NOS3, NOTCH4, NQO1, NR1I2, NR2F2, NR4A2, NRG1, NRP2, NRXN1, NTM, NUMA1, NUP107, NUP210, NUP93, NUP98, OBSCN, OGDH, OMD, OPCML, OR11G2, OR2T4, OR4A15, OR4C6, OR5L2, OR6F1, P2RY8, P4HB, PABPC1, PABPC3, PAG1, PAK1, PAK3, PASK, PAX3, PAX7, PC, PCDH18, PCSK6, PCSK7, PDCD11, PDE4DIP, PDGFB, PDILT, PER1, PGR, PHF1, PHF6, PIK3C2A, PIK3C2B, PIK3C2G, PIK3C3, PIM1, PKD1L2, PKHD1, PLAG1, PLCB1, PLCG1, PLCG2, PLK1, PLXNA1, PLXNB2, PNRC1, POLQ, POM121, POM121L12, POU2AF1, PPM1D, PPP1R17, PPP6C, PRDM16, PREX2, PRF1, PRKAA1, PRKCB, PRKCI, PRKDC, PRRX1, PRX, PSG2, PSIP1, PSMB1, PSMB5, PTGS1, PTGS2, PTPN13, PTPN2, PTPRB, PTPRK, PTPRO, PTPRS, PTPRT, PTPRU, RAB35, RAC2, RAD21, RAD54B, RANBP2, RASA1, RASGRP1, RBL1, REL, RELN, RFC1, RGS3, RHEB, RHOH, RHOT1, RIT1, RNASEL, ROBO1, ROBO2, ROBO3, ROCK1, RPGR, RPS6KB1, RPS6KB2, RSPO2, RSPO3, RUNX1T1, RUNX2, RXRA, RYR1, RYR2, SBDS, SCUBE2, SDC4, SEC31A, SEMA3A, SEMA3E, SEMA6A, SERPINA7, SETBP1, SETDB1, SF1, SF3A1, SFPQ, SGCZ, SGK1, SH2B3, SH2D1A, SH3PXD2A, SIN3A, SLC16A1, SLC1A2, SLC22A16, SLC22A2, SLC22A3, SLC34A2, SLC67A1, SLCO1B3, SLIT1, SLIT2, SMARCD1, SMARCE1, SMC1A, SMC1B, SNCAIP, SNTG1, SNX29, SOD2, SOS1, SOX10, SOX17, SPEN, SPRR3, SPSB4, SPTA1, SVEP1

Column: 12916_2025_3959_MOESM1_ESM.docx-0-PDK1
Genes (167): ADGRL2, AGO3, DNAJB1, DNM2, DNMT1, DNMT3B, DOCK2, DOCK7, DPYD, DRGX, DTX1, DUSP22, DYSF, E2F3, EBF1, ECT2L, EED, EEF1A1, EGFL7, EGR3, EIF2AK3, EIF3A, KALRN, KAT6A, KAT6B, KCNJ5, KCNQ2, KDM2B, KDM5A, KDM5C, KDM6A, KDR, KEAP1, KEL, KIF5B, KLF4, KLHL6, KLK1, KMT2A, KMT2C, KMT2D, KRTAP5-5, LATS1, LATS2, LCP1, LEF1, LGALS8, LIFR, LPP, LRP1B, LRP2, LRP4, LRP5, LRP6, LRRC7, LRRK2, LYN, LZTS1, MACF1, MAD1L1, MAF, MAGI2, MAML2, MAML3, MAP2K2, MAP2K4, MAP3K1, MAP3K13, MAPK1, MAPK3, MAX, MCC, MCL1, MCM3, MDC1, MDM2, MDM4, MECOM, MED12, MEF2B, MEF2C, MEN1, MGA, MIB1, MIOS, MITF, MLH1, MLH3, MLLT3, MMP11, MMP2, MN1, MNDA, MNX1, MPL, MRE11, MRTFA, MS4A1, MSH2, MSH3, MSH4, MSH6, MSN, MSR1, MST1R, MTHFR, MTRR, MUC5B, MUTYH, MYC, MYCL, MYCN, MYD88, NBN, NCOR1, NF1, NF2, NFE2L2, NFKBIA, NKX2-1, NOTCH1, NOTCH2, NOTCH3, NPM1, NSD1, NTHL1, NTRK2, PALB2, PARP1, PAX5, PBRM1, PCK1, PDCD1, PDCD1LG2, PDGFRB, PIK3CG, PIK3R1, PIK3R2, PMS1, PMS2, POLD1, POLE, POT1, PPP2R1A, PRDM1, PRKAR1A, PRKN, PTCH1, PTCH2, PTPN11, PTPRD, RAC1, RAD50, RAD51, RAD51B, RAD51C, WNK1, WNT5A, WSCD2, WWOX, WWP1, WWP2, XIAP, XPC, XRCC1, XRCC3, ZNF384

Column: 12916_2025_3959_MOESM1_ESM.docx-0-MYH11
Genes (168): CDH23, CHD6, CHD8, CHD9, CHFR, CHI3L1, CHN1, CIITA, CLDN18, CLP1, CLSPN, CLTC, CNOT3, CNOT4, CNTN1, CNTN5, CNTNAP1, CNTNAP5, COL1A1, COL2A1, COL5A1, COL5A2, COL5A3, COPS2, CPS1, CRLF2, CRNKL1, CRTC1, CSF1, CSF3R, CSMD1, CSMD3, CSNK1A1, CSNK1G3, CTLA4, CTNNA2, CTNND1, CUX1, CXCR4, CYBA, CYP19A1, CYP1A1, CYP1B1, CYP2A13, CYP2C8, CYP2D6, CYP3A4, CYP3A5, DCC, DDX3X, DDX5, DEK, DHX35, DHX9, DIAPH1, DIS3L2, DLC1, DMD, DNAH6, ELAC2, ELOC, KMT2B, KMT2C, MYH14, MYH9, MYO3A, MYOD1, NAP1L1, NAV3, NCAM2, NCF2, NCF4, NCK1, NCOA3, NCOA4, NCOR2, NCSTN, NDUFA13, NFATC4, NFE2L3, NKX3-1, NLRC3, NSD2, NSD3, SRD5A2, SRGAP1, SRGAP3, SRSF2, SRSF7, STAG1, STAT1, SUCLG2, SULT1A1, SUZ12, SYNE1, TAF1, TAF15, TAF1L, TAL1, TBL1XR1, TBX15, TBX22, TCF12, TCF3, TCF4, TCL1A, TEC, TENM3, TERT, TET1, TFDP1, TFDP2, TFE3, TGFBR1, THBS2, TJP1, TLE1, TLL2, TLR4, TLX3, TMEM132D, TNFSF11, TNN, TP53BP1, TP63, TP73, TPM3, TPR, TRAF2, TRAF7, TRIM24, TRIM58, TRIO, TRPC5, TRRAP, TSHZ2, TSHZ3, TTF1, TUBA3C, TUBB3, TUSC3, TXNIP, TYMS, TYR, UBE2D2, UBR5, UGT1A1, UMPS, UPF3B, USH2A, USP6, USP8, VEZF1, VIM, VTCN1, WASF3, WDR90, WDTC1, WIPF1, YAP1, YY1AP1, ZBTB16, ZC3H11A, ZFP36L1, ZFP36L2, ZFPM2, ZIC3, ZNF217
